Source: Rummagene, which extracts columns of genes from supplementary tables. Genes are given as human symbols even where the study used another organism, and not in the table's order.

Genes (61): H2AC25, JMJD6, COL4A6, JUN, HSPA6, RPL13A, TENT5A, ZBTB11, FUBP1, HSPB1, CCT3, VAT1, CNN2, HDAC5, RIPK4, CLK1, CEP170, RSRC2, ST13, UBC, SGK1, IER5, H2BC26, DUSP10, MRPL45, HSP90AA1, BMP4, BAG3, ZBTB18, AKT3, PGK1, RORA, GID4, BACE2, YOD1, RGS2, HOXC10, QTMAN, SNRPA, RAB39A, MANBA, HSP90AB1, ALDOA, ZBED6, MCEE, SOD1, KDM3A, ZNF83, ING2, SIK1, KLF10, C17orf67, EPHX2, LDHB, DNAJB1, CGN, DEDD2, SLC5A3, RABGGTB, HOPX, HSPD1
Column: oc3c01589_si_002.xlsx-Figure_5F_61_genes-Unnamed_0

Paper: PMC11212142
